Paper: PMC8024349
Source: Rummagene, which extracts columns of genes from supplementary tables. Genes are given as human symbols even where the study used another organism, and not in the table's order.

Column: 41598_2021_Article_87078.nxml--Unnamed_15
Caption: variants and primarily identified 96 trait x region combinations with significant effects (-log10(P) ≥ 8.**4**  QTL identified for milk mineral and citrate content on Bos taurus (BTA) autosomes 11 to 29 (when a QTL affected multiple traits, the most significantly affected trait is indicated in bold)–ENSBTAG00000048091HS6ST3PPP1R16AVPS28FBXL6MROH1FCHSD2BRI3BPKLHL36 / COTL1FADS6GHR / LOC112443004ENSBTAG00000048498ANKHFOXP1 / ENSBTAG00000052330FAM19A4LMAN1HS3ST2GPAT4KCNK1PICALMTMEM126B
Genes (16): ANKH BRI3BP FADS6 FBXL6 FCHSD2 GPAT4 HS3ST2 HS6ST3 KCNK1 LMAN1 MROH1 PICALM PPP1R16A TAFA4 TMEM126B VPS28

Column: 41598_2021_87078_MOESM1_ESM.xlsx-TableS1_rSNPs-Unnamed_13
Caption: with the TFBSs of 438 transcription factors (TFs), i.e. putative rSNPs (see Supplementary Table **S1**)  Supplementary Information
Genes (57): ANK1 ARF5 B4GALT7 BHLHE23 BRI3BP C2CD4C CBLL1 CCDC89 CDC34 CIMAP1D CPLX4 CREBZF CSN1S1 DGKQ DHX37 ECE1 EFNA1 EXOSC4 FADS6 FGFRL1 FSCN3 GC GCC1 GPAT4 GPT GRK6 GZMM HID1 KLF16 LMAN1 MADCAM1 MRGBP MYL7 NKX6-3 NPFFR2 ODAM OTOP2 OTOP3 PAEP PGBD2 POLD2 PPARA REXO1 RMND5B RNF130 RUFY3 SCAMP4 SCARB1 SKA1 SLC17A9 SLC33A2 SMIM20 SPAST SRD5A2 TIMCC TMEM126A USH1G

Column: 41598_2021_87078_MOESM1_ESM.xlsx-TableS2_Genes_Expression-Unnamed_2
Caption: with the TFBSs of 438 transcription factors (TFs), i.e. putative rSNPs (see Supplementary Table **S1**)  Supplementary Information
Genes (185): ABHD17A ADAM15 ADSL AEBP1 ALPL AMTN ANK1 ANKAR ANKH ARF5 ARHGAP39 ARHGEF17 ATG16L2 B4GALT7 BFSP2 BHLHE23 BOP1 BRI3BP C2CD4C CAMK2B CBLL1 CCBE1 CCDC89 CDC34 CDR2L CERK CFAP53 CIMAP1D COL6A2 COMMD10 COMMD5 COTL1 CPLX4 CREBZF CSN1S1 CSN2 CSN3 CXXC1 DBN1 DCT DGAT1 DGKQ DHX37 DIDO1 DLG2 DPM3 DPY30 ECE1 EED EFNA1 EFNA4 EIF4G3 EXOSC4 F12 FADS6 FBXL6 FCHSD2 FGFRL1 FOXH1 FOXP1 FSCN3 FSTL4 FTCD G2E3 GAK GC GCC1 GCK GCSAML GHR GID8 GLT6D1 GPAT4 GPC6 GPT GRAMD4 GRK6 GZMM HCN2 HIBCH HID1 HIKESHI HS3ST2 HS6ST3 HSF1 IDUA INPP1 KCNIP4 KCNJ2 KCNK1 KIFC2 KLF16 KLHL36 LCN9 LMAN1 LRRC4 MADCAM1 MAPK4 MBD1 MFSD6 MRGBP MRO MROH1 MRTFA MUC7 MYL7 N4BP3 NKX6-3 NPFFR2 NTSR1 ODAM OGFR OR2C3 OTOP2 OTOP3 P2RY6 PAEP PAX4 PCDH7 PCNX2 PDE2A PDLIM7 PGBD2 PICALM POLD2 PPARA PPP1R16A RAP1GAP RASGEF1C RECQL4 RELL1 REXO1 RMND5B RNF130 RUFY3 SCAMP4 SCARB1 SCRT1 SEL1L3 SEMA6A SGSM3 SHC2 SKA1 SLC17A9 SLC26A4 SLC33A2 SLC35F3 SLC37A1 SLC38A12 SLC50A1 SLC52A2 SLCO2A1 SLIT2 SMIM20 SND1 SPAST SRD5A2 SYTL2 TAFA1 TAFA4 TAS2R1 TGDS TIMCC TMED9 TMEM108 TMEM126A TMEM126B TMEM132B TMEM175 TNRC6B TONSL TPGS1 TRMU TTC27 TTC38 UBC USH1G VPS28 WFDC1 XDH ZFTRAF1 ZNF16 ZNF250 ZNF34 ZNF7

Column: 41598_2021_87078_MOESM1_ESM.xlsx-TableS3_TF_Expression-Unnamed_2
Caption: with the TFBSs of 438 transcription factors (TFs), i.e. putative rSNPs (see Supplementary Table **S1**)  Supplementary Information
Genes (160): ABI3 ACE2 ALX1 ALX3 ARF3 ARNT2 ASCL2 ATF1 ATF2 ATF3 ATF4 ATF7 BATF BPTF BSX CLOCK CREB5 CRX CST6 CXXC1 DBP DDIT3 DLX6 E2F1 E2F2 E2F4 E2F6 E4F1 EGR1 EGR2 EGR4 ELF2 ELF3 ELF5 ELK1 ELK3 ELK4 EMX2 EN1 EN2 EOMES ERG ESR2 ETS1 ETS2 ETV1 ETV3 ETV5 ETV6 EVX1 FIGLA FOXB1 FOXD3 FOXF2 FOXL1 FOXP2 FOXP3 FUBP1 GATA3 GBX2 GC GCM1 GCM2 GFI1 GLI1 GMEB2 GSC GSC2 HES1 HINFP HLTF HNF1B HNF4A HNF4G HOXA10 HOXB2 HOXC10 HSF1 HSF4 ID4 IKZF1 JUN KLF4 KLF5 KLF6 LBX1 LHX8 LMX1A MAFG MBD2 MEOX2 MESP1 MGA MIXL1 MSX2 MZF1 NFATC2 NFIC NKX2-3 NKX2-8 NKX3-2 NR1I2 NR1I3 NR2C1 NR2C2 NR2F1 NR4A2 OTX2 OVOL1 PAX2 PAX5 PITX1 PITX2 PITX3 POU2F1 PPARA PPARD PPARG RARA RARB RARG RELB RFX1 RUNX1 RUNX3 RXRA RXRB SMAD2 SNAI2 SOX10 SOX13 SOX18 SOX3 SOX8 SP1 SP3 SPIC STAT3 TBR1 TBX1 TBX2 TBX21 TBX4 TBX5 TCF7L2 TEAD4 TFAP2A TFAP2B TFAP2C TFCP2 TFDP1 TGIF1 THAP1 TLX1 VAX2 VDR YY1 ZEB1 ZIC2 ZNF740

Column: 41598_2021_87078_MOESM1_ESM.xlsx-TableS4_TF_CG_Mammary_Specific-Unnamed_1
Caption: with the TFBSs of 438 transcription factors (TFs), i.e. putative rSNPs (see Supplementary Table **S1**)  Supplementary Information
Genes (26): ALX1 ALX3 ARNT2 ASCL2 EGR2 ELF3 ELF5 EN1 EOMES FOXL1 FOXP2 GSC HLTF HNF1B IKZF1 MGA MSX2 RELB RUNX1 SOX18 SOX8 STAT3 TBX4 TEAD4 YY1 ZNF740

Column: 41598_2021_87078_MOESM1_ESM.xlsx-TableS4_TF_CG_Mammary_Specific-Unnamed_3
Caption: with the TFBSs of 438 transcription factors (TFs), i.e. putative rSNPs (see Supplementary Table **S1**)  Supplementary Information
Genes (13): ARF5 CECR2 CREBZF ECE1 GCC1 LMAN1 ODAM PAEP POLD2 RNF130 SMIM20 TIMCC TMEM126A
